Paper: PMC11099144
Source: Rummagene, which extracts columns of genes from supplementary tables. Genes are given as human symbols even where the study used another organism, and not in the table's order.

Column: 41467_2024_48303_MOESM5_ESM.xlsx-diff_TO-GCN_levels-Gene_name; 41467_2024_48303_MOESM5_ESM.xlsx-diff_TO-GCN_levels-z-score
Genes (633): ADNP, ADNP2, AEBP2, AFF1, AFF2, AFF4, AHCTF1, AHRR, ALX4, AR, ARID1B, ARID2, ARID3A, ARID3B, ARID4A, ARID4B, ARID5A, ARID5B, ARNT, ARNT2, ASCL4, ATF2, ATF3, ATF4, ATMIN, ATOH8, BACH1, BARX2, BATF3, BAZ2A, BAZ2B, BCL11A, BCL11B, BCL6, BCLAF1, BHLHE40, BHLHE41, BLZF1, BMAL1, BMAL2, BNC1, CAMTA1, CAPN15, CARF, CARHSP1, CASZ1, CBFB, CDC5L, CDIP1, CEBPA, CEBPB, CEBPD, CEBPG, CEBPZ, CENPS, CENPT, CLOCK, CNBP, CPEB1, CREB1, CREB3L1, CREB3L2, CREB5, CREBL2, CREBRF, CREBZF, CREM, CSDE1, CSRNP1, CSRNP2, CSRNP3, CTCF, CUX2, DACH1, DACH2, DEAF1, DLX2, DLX3, DLX4, DLX5, DMBX1, DMTF1, DNAJC1, DNAJC2, E2F1, E2F3, E2F4, E2F5, E2F6, E2F7, E2F8, E4F1, EBF1, EBF2, EBF3, EGR1, EGR3, EGR4, EHF, ELF1, ELF2, ELF3, ELF5, ELK3, EMX1, EMX2, EN1, EOMES, EPAS1, ERG, ESR1, ESRRB, ESRRG, ETS1, ETS2, ETV1, ETV4, ETV5, ETV6, FLI1, FOS, FOSL2, FOXB1, FOXI3, FOXJ1, FOXK2, FOXM1, FOXN1, FOXN2, FOXN3, FOXO1, FOXO3, FOXO4, FOXO6, FOXP1, FOXP2, FOXP4, FOXS1, FUBP3, GABPA, GABPB1, GATA2, GATA3, GATA6, GATAD1, GATAD2A, GCM1, GLI1, GLI2, GLI3, GLIS1, GLIS2, GLMP, GMEB1, GMEB2, GPBP1L1, GRHL1, GRHL2, GRHL3, GSC, GTF2I, GTF2IRD1, GTF3A, GZF1, HAND2, HBP1, HDX, HES4, HES5, HESX1, HEY2, HEYL, HHEX, HIC1, HIC2, HIF1A, HINFP, HIVEP1, HIVEP2, HIVEP3, HLF, HLX, HMBOX1, HMG20A, HMG20B, HMGA1, HMGA2, HMGB1, HMGB2, HMGB3, HMGXB3, HMX1, HOPX, HOXA1, HOXA10, HOXA11, HOXA2, HOXA3, HOXA4, HOXA5, HOXA6, HOXA7, HOXA9, HOXB2, HOXB3, HOXB4, HOXB5, HOXB7, HOXB8, HOXB9, HOXC10, HOXC11, HOXC9, HOXD10, HOXD11, HOXD3, HOXD4, HOXD8, HOXD9, HSF2, HSF5, ID1, ID2, ID3, ID4, IKZF1, IKZF2, IKZF4, IKZF5, IRF1, IRF2, IRF4, IRF5, IRF6, IRF7, IRF8, IRF9, IRX1, IRX2, IRX3, IRX4, IRX6, JARID2, JAZF1, JDP2, JUN, JUND, KIAA1549, KLF10, KLF11, KLF12, KLF13, KLF15, KLF2, KLF3, KLF6, KLF7, L3MBTL1, LBX2, LCORL, LEF1, LHX6, LHX8, LHX9, LIN28B, LITAF, LMX1A, LMX1B, LRRFIP2, LYAR, MAF, MAF1, MAFB, MAFF, MAFG, MAFK, MAX, MBD3, MECOM, MEF2A, MEF2D, MEIS1, MEIS2, MEOX1, MEOX2, MIDEAS, MIER1, MITF, MKX, MLLT10, MLX, MLXIP, MNT, MSC, MSX1, MSX2, MTA1, MTA3, MTF1, MXD1, MXD4, MXI1, MYB, MYBL1, MYBL2, MYC, MYCL, MYCN, MYEF2, MYNN, MYOD1, MYSM1, NCOA1, NCOA3, NCOR1, NCOR2, NFAT5, NFATC1, NFATC2, NFATC3, NFE2L1, NFE2L2, NFIA, NFIC, NFIX, NFKB1, NFKB2, NFRKB, NFX1, NFXL1, NFYA, NFYB, NFYC, NKRF, NKX6-1, NOTO, NPAS2, NPAS3, NR0B1, NR1D2, NR1H3, NR2C1, NR2C2, NR2F2, NR2F6, NR3C1, NR3C2, NR4A1, NR4A2, NR4A3, NR5A2, NR6A1, NRF1, ONECUT1, OSR1, OSR2, OTX1, PATZ1, PAWR, PAX1, PAX3, PAX7, PAXBP1, PBRM1, PBX1, PBX3, PBX4, PHB1, PHTF1, PIAS1, PIAS4, PITX1, PITX2, PKNOX1, PKNOX2, PLAG1, PLAGL1, PLAGL2, PLEK, PMS1, POU2F1, POU6F1, POU6F2, PPARA, PPARD, PPARG, PRDM15, PRDM2, PRDM4, PRDM5, PREB, PROX1, PRRX1, PRRX2, PURA, PURG, RAD54L, RARA, RARB, RBPJ, RCOR1, RCOR3, REL, RFX2, RFX5, RFXANK, RLF, RORA, RREB1, RUNX1, RUNX2, RUNX3, RXRA, RXRG, SALL4, SATB1, SATB2, SCRT2, SCX, SETDB1, SETDB2, SFPQ, SHOX, SIM1, SIX1, SIX2, SLC2A4RG, SMAD1, SMAD3, SMAD5, SMAD6, SMAD9, SMARCA1, SMARCA5, SMARCC1, SMARCC2, SMARCE1, SNAI1, SNAPC4, SOX10, SOX12, SOX13, SOX14, SOX17, SOX18, SOX21, SOX4, SOX5, SOX6, SOX8, SOX9, SP1, SP2, SP3, SP4, SP5, SPI1, SREBF1, SREBF2, SRF, SSRP1, STAT1, STAT3, STAT4, STAT6, TADA2A, TAL1, TBX1, TBX15, TBX18, TBX2, TBX20, TBX3, TBX4, TCF12, TCF15, TCF21, TCF25, TCF3, TCF7, TCF7L2, TCFL5, TEAD1, TEAD3, TEAD4, TEF, TERF1, TERF2, TET2, TF, TFAM, TFAP2A, TFAP2B, TFAP2C, TFAP2E, TFAP4, TFB1M, TFCP2, TFCP2L1, TFDP2, TFEB, TGIF1, TGIF2, THAP12, THAP4, THAP5, THRA, THRB, THYN1, TMF1, TOX3, TP63, TP73, TRERF1, TRPS1, TSC22D1, TSC22D2, TSHZ1, TSHZ2, TSHZ3, TUB, TULP4, TWIST1, TWIST2, UBP1, USF1, USF3, VDR, VEZF1, VSX1, WDHD1, XBP1, YBX1, YBX3, YEATS4, YY2, ZBED4, ZBTB11, ZBTB14, ZBTB17, ZBTB18, ZBTB2, ZBTB20, ZBTB21, ZBTB24, ZBTB25, ZBTB26, ZBTB32, ZBTB33, ZBTB34, ZBTB37, ZBTB38, ZBTB39, ZBTB43, ZBTB44, ZBTB45, ZBTB46, ZBTB47, ZBTB48, ZBTB49, ZBTB6, ZBTB7A, ZBTB8A, ZEB1, ZEB2, ZFAT, ZFHX3, ZFHX4, ZFP36L1, ZFP36L2, ZFP64, ZFP92, ZFPM1, ZGPAT, ZHX2, ZHX3, ZIC1, ZIC2, ZIC3, ZIC4, ZMAT3, ZMIZ1, ZNF142, ZNF143, ZNF148, ZNF236, ZNF276, ZNF277, ZNF292, ZNF302, ZNF318, ZNF319, ZNF326, ZNF335, ZNF341, ZNF362, ZNF384, ZNF395, ZNF407, ZNF410, ZNF414, ZNF423, ZNF438, ZNF512, ZNF512B, ZNF516, ZNF518A, ZNF518B, ZNF521, ZNF536, ZNF592, ZNF609, ZNF618, ZNF622, ZNF639, ZNF644, ZNF652, ZNF654, ZNF687, ZNF692, ZNF704, ZNF706, ZNF710, ZNF711, ZNF740, ZNF750, ZNF76, ZNF770, ZNF800, ZNF821, ZNF827, ZNFX1, ZXDC

Column: 41467_2024_48303_MOESM5_ESM.xlsx-unique_DEGs_TO-GCN-gene_name
Genes (62): ALX4, ATF3, BHLHE40, BHLHE41, BNC1, CBFB, CPEB1, CREB5, DLX2, DLX3, DLX5, EHF, ESRRB, FOXN1, FOXO6, GATA3, GLI1, GRHL3, HES4, HES5, HEYL, HOXD3, HOXD4, ID3, IRF4, IRX4, KLF15, LBX2, LEF1, LMX1A, LMX1B, MAF, MSX1, MSX2, NR1D2, NR4A1, NR4A2, NR4A3, OSR1, OSR2, OTX1, PAX1, PAX3, PITX2, RFX2, RUNX1, RUNX2, RUNX3, SATB1, SCX, SIX1, SOX14, SOX21, SOX8, STAT4, TBX4, TCF7, TFAP2C, TFAP2E, TFCP2L1, TRPS1, TSHZ2

Column: 41467_2024_48303_MOESM5_ESM.xlsx-DEGs_D3vsD7_q005_FC1_gene_name-gene_name
Genes (624): ABCA1, ABCA4, ABLIM2, ACAN, ACOT12, ACVR2B, ADAMTS17, ADAMTS18, ADAMTSL2, ADCY2, ADCY7, ADCY8, ADGRD1, ADGRG1, ADH1C, ADH6, AFF3, AGPAT5, AGTPBP1, AGTR2, AKAP19, ALDH1A1, ALDOB, ALLC, ALPL, ALX4, AMY2A, AMZ1, ANAPC16, ANKK1, ANKRD1, ANKRD22, ANKRD34B, AP1S3, APCDD1L, APOA1, APOBEC2, APOD, AREG, ARHGAP25, ARHGAP39, ARMC2, ARPP21, ASIC2, ASIP, ASPNAT, ASTN1, ASTN2, ATP10D, ATP13A4, ATP7B, B3GAT2, B4GALT6, BAALC, BAMBI, BBS2, BCAN, BCHE, BHLHE40, BHLHE41, BMP2, BMP5, BMP7, BNC1, BPIFB3, BRINP1, BSN, C1QL2, C1QTNF2, C1QTNF7, C3AR1, CA10, CA12, CA2, CACNB2, CACNG4, CALB2, CAMK2N1, CASR, CBFB, CBX2, CCDC3, CCK, CCL17, CD200R1, CD24, CDH1, CDH17, CDH20, CDH22, CDKN2B, CELF5, CELSR2, CFAP45, CFAP69, CFC1, CHAC1, CHIA, CHODL, CHRM2, CHST9, CILP2, CLBA1, CLCA2, CLDN19, CLEC19A, CLIC6, CLMN, CMPK2, CMTM7, CNTN2, CNTN4, COCH, COL13A1, COL20A1, COL26A1, COL2A1, COL3A1, COL9A3, CORIN, CORO2A, CPA1, CPEB1, CPNE7, CRB1, CRB2, CRH, CRISP3, CRLF1, CRTAC1, CRYAB, CRYBG2, CSDC2, CSRP1, CSTA, CTXN2, CUBN, CXCL8, CYB561, CYP1A1, CYP4V2, CYSLTR2, CYTL1, DCBLD1, DDAH1, DEGS2, DENND2D, DGAT2, DHDH, DIO2, DKK1, DLGAP2, DLGAP3, DLX2, DLX3, DLX5, DMRTA2, DNAAF11, DNAH10, DNAH12, DNAH8, DNASE1L2, DNMT3B, DOC2B, DPEP1, DPF3, DRAM2, DRAXIN, DRD4, DRGX, DTX1, DUSP15, DYNLT1, EAF2, EDARADD, EDN3, EFNB1, EFNB2, EGF, EGR2, EHF, ELMOD1, ELN, ELOVL3, EMID1, ENDOU, ENPP2, ENTPD3, EPCAM, EPGN, EPHA1, EPN3, ESRP2, ESRRB, ESYT3, F10, FA2H, FABP3, FABP5, FAH, FAM169A, FAT2, FBN2, FBP1, FER1L6, FGF2, FGF9, FGFR3, FGL1, FHL1, FIBCD1, FLVCR1, FMN1, FOXC1, FOXD1, FOXD3, FOXL3, FOXN1, FREM2, FSTL5, FZD10, G0S2, GADD45G, GAREM1, GATA3, GBA2, GBX2, GCH1, GCNT7, GHRH, GJA1, GJB2, GJB6, GLI1, GLT1D1, GNG4, GNLY, GOLGA7B, GPA33, GPC3, GPR143, GPR153, GPR156, GPR160, GPR37L1, GPR68, GPX8, GRHL3, GRIA1, GRIN1, GRIP1, GRM1, GRM4, GRM7, GRTP1, GUCA1B, GYG2, HAL, HAS3, HDC, HEBP2, HECW1, HELT, HEPACAM, HEPHL1, HES4, HES5, HEYL, HHIP, HIP1R, HKDC1, HMGCLL1, HMOX1, HNMT, HOXD3, HOXD4, HPGD, HPGDS, HSPB1, HSPB9, ID3, IFITM10, IFITM5, IGSF9B, IL13RA1, IL13RA2, IL17C, IL20RB, INHBB, INSM2, IRX4, ISLR2, ISM1, ITGB7, ITM2C, ITPRID1, KCNAB1, KCND3, KCNH6, KCNH7, KCNIP2, KCNJ15, KCNJ16, KCNK1, KCNK3, KCNS3, KERA, KIAA0319, KIF21B, KIF26A, KITLG, KLF15, KPNA7, KRT12, KRT13, KRT40, KRTAP10-4, LBX2, LEF1, LEFTY1, LGI3, LGR5, LGR6, LHFPL5, LIX1, LMBR1L, LMO3, LMOD1, LMX1B, LRP4, LRRC17, LRRC7, LURAP1L, LYVE1, LZTS1, MACC1, MAF, MAL, MAMDC2, MAP3K21, MARCHF4, MASP1, MASP2, MAT1A, MATN2, MC5R, MDK, MEX3A, MGAT4D, MGP, MINAR1, MIOX, MLANA, MLKL, MLPH, MMP1, MMP10, MMP9, MOSPD2, MPZ, MSANTD1, MSI1, MSX1, MSX2, MT3, MT4, MUSK, MUSTN1, MYH11, MYO5C, MYOCD, NDRG4, NEGR1, NEIL2, NEU2, NFKBIZ, NGB, NINJ2, NIPAL1, NKX1-2, NOS1, NOTUM, NPM3, NPTX1, NR0B2, NRG2, NSG2, NTM, NTN3, NTS, NXNL1, ODC1, OPCML, OPN4, OPTC, OSR1, OSR2, OTX1, PADI1, PAG1, PAH, PAK1, PANX1, PAX1, PCK1, PCNX2, PCSK4, PCSK6, PCYOX1L, PDE11A, PDZRN4, PENK, PGM5, PHEX, PHLDA2, PHLDA3, PITX2, PKP2, PLA2G10, PLA2G4F, PLAC9, PLIN1, PLK3, PLP1, PLXNB3, PMEL, PNPLA4, POSTN, POU2F3, POU3F1, PPEF1, PPFIA2, PPP1R1C, PRAG1, PRELID3A, PRKX, PRLHR, PRUNE2, PTCH1, PTCH2, PTGDS, PTGFR, PTGS1, PTGS2, PTHLH, PTPRF, PTPRT, PTPRZ1, QDPR, RAB32, RAD21L1, RALGPS2, RASGRF1, RASL12, RASSF10, RASSF9, RBBP8NL, RBM46, RBP7, RCAN1, RELN, RFESD, RFX4, RGN, RHOV, RHPN1, RIBC2, RND2, RNF157, RSAD2, RSPO1, RSPO4, RUNX1, RUNX2, RUNX3, S100Z, SACK1G, SAPCD2, SATB1, SCN11A, SCN2A, SCN4B, SCNN1A, SCNN1D, SCUBE1, SCUBE2, SCUBE3, SDC1, SEC14L5, SEMA3B, SEMA3E, SEPTIN12, SEPTIN2, SERPIND1, SFRP2, SFRP4, SFRP5, SFTPC, SFXN5, SGCA, SH3YL1, SHANK2, SHH, SIGIRR, SLAMF8, SLC11A1, SLC12A1, SLC15A1, SLC16A12, SLC1A4, SLC22A16, SLC24A5, SLC26A4, SLC26A9, SLC34A2, SLC35F2, SLC38A11, SLC38A3, SLC39A10, SLC40A1, SLC45A2, SLC49A3, SLC5A6, SLC5A9, SLC6A12, SLC6A15, SLC6A17, SLC7A11, SLC7A5, SLC9A2, SMAGP, SMOC1, SMOX, SMYD1, SNCB, SNPH, SOX14, SOX21, SOX8, SP6, SPAM1, SPINK6, SPIRE1, SPP1, SQLE, SRD5A2, SRL, SRMS, ST3GAL4, STON2, STOX2, STRA6, STRBP, SYPL1, SYT8, TACSTD2, TAF1B, TAF4B, TAGLN3, TBR1, TBX21, TBX22, TBXAS1, TCF7, TDRP, TECRL, TEKT5, TFAP2C, TFAP2E, TFCP2L1, TGM6, THEMIS, TIAM1, TJP3, TM4SF1, TMEM117, TMEM121, TMEM154, TNFRSF13B, TNFRSF19, TNFRSF6B, TNMD, TNR, TPM2, TPPP3, TRHDE, TRIB1, TRIM67, TRPC3, TRPM3, TRPM5, TRPM6, TRPS1, TSC22D4, TSHZ2, TSPAN1, TTC24, TTC39A, TTR, TUBB3, TXLNG, TXNRD1, TYR, TYRP1, UNC13B, UNC5B, UNC93A, UPP2, USH1C, USP43, VANGL2, VIP, VRTN, VSNL1, VTN, VWC2L, WASF3, WFIKKN2, WIPF3, WNT2B, WNT7A, WNT8A, XCL1, ZPLD1

Column: 41467_2024_48303_MOESM5_ESM.xlsx-DEGs_D3vsD6_q005_FC1_gene_name-gene_name
Genes (541): ABCA1, ACAN, ACBD7, ACER1, ACOT12, ACSL1, ACVR2B, ADAMTS17, ADAMTS18, ADCY8, ADGRG1, ADGRG2, ADGRL2, ADH1C, ADH6, ADTRP, AFF3, AGTPBP1, AGTR2, AKR1D1, ALDH1L2, ALLC, ALPL, ALX4, AMPD3, AMZ1, ANGPTL7, ANKK1, ANKRD1, ANKRD22, ANKRD34B, AP1S3, APCDD1L, APOBEC2, APOD, APOH, ARB2A, ARHGAP39, ARPP21, ASIC2, ASIP, ASPHD2, ASPNAT, ASTN1, ASTN2, ATF3, ATP12A, ATP13A4, ATP7B, ATP8A2, B3GAT2, BAALC, BAMBI, BANK1, BASP1, BBS2, BCO1, BHLHE41, BMP2, BMP3, BNC1, BPIFB3, BRINP1, BSN, C1QL2, C1QTNF2, CA12, CA2, CACNB2, CACNG4, CADM1, CALB2, CAMK2N1, CBX2, CCK, CCN1, CCN3, CD24, CD5, CD7, CD8B2, CDH19, CDH22, CDKN2B, CELF5, CELSR2, CENPX, CFAP69, CFC1, CHIA, CHRM2, CHST9, CILP2, CLCA2, CLDN19, CLIC6, CLRN2, CMPK2, CMTM7, CNTN2, CNTN4, COCH, COL13A1, COL20A1, COL26A1, COL2A1, COL9A3, CORIN, CPA1, CPEB1, CPNE7, CRB2, CREB5, CRH, CRHBP, CRISP3, CRLF1, CRLF2, CRTAC1, CSRP3, CSTA, CTXN2, CXCR4, CYB561, CYSLTR2, CYTL1, DCBLD1, DCT, DEGS2, DENND2D, DGAT2, DHRS11, DIO2, DKK1, DLGAP3, DLX2, DLX3, DLX5, DNAAF11, DNAH10, DNAH12, DNAH8, DNAJB5, DNASE1L2, DNMT3B, DOC2B, DPEP1, DPF3, DRAXIN, DRD4, DRGX, DTX1, DUSP1, EAF2, EDA2R, EDARADD, EDN3, EFNB2, EGF, EGR2, EHF, ELMOD1, ELOVL3, EMID1, ENDOU, ENPP2, ENTPD3, ENTREP2, EPCAM, ESM1, F10, FAH, FAIM2, FAM169A, FAM222A, FANCC, FAT2, FAXDC2, FBN2, FER1L6, FIBCD1, FLVCR1, FOSB, FOXC1, FOXD1, FOXN1, FOXO6, FRMD5, FSTL5, FUT9, FZD10, FZD2, GABRA5, GADD45G, GCH1, GHRH, GJA1, GJA5, GJB2, GJB6, GLI1, GLT1D1, GM2A, GNB3, GNG4, GNLY, GPC3, GPR143, GPR156, GPR68, GPX8, GREB1, GRHL3, GRIA1, GRIN1, GRIP1, GRM7, GUCA1B, GYG2, HAS3, HEBP2, HELT, HEPACAM, HEPHL1, HEYL, HHIP, HMGCLL1, HNMT, HOXD4, HPGDS, HS3ST5, HSD11B2, HSP90AB1, HSPB7, HSPB9, IFITM10, IGSF9B, IL13RA1, IL13RA2, IL17C, IL17REL, IL20RB, IL7, INHBB, IRAG1, IRF4, IRX4, ISLR2, ISYNA1, ITGA11, ITM2C, JCHAIN, KCNA3, KCNAB1, KCNC4, KCND3, KCNIP2, KCNK3, KCNS3, KERA, KIF21B, KIF26A, KITLG, KLHL34, KPNA7, KRT12, KRT24, KRTAP10-4, LBX2, LCK, LEF1, LEFTY1, LGI3, LGR5, LHCGR, LIX1, LMBR1L, LMO3, LMTK1, LMX1A, LMX1B, LNX1, LONRF3, LRP4, LRRC17, LRRC7, LRRN2, LSMEM1, LYVE1, LZTS1, MAMDC2, MARCHF4, MASP1, MASP2, MAT1A, MATN2, MDK, MEX3A, MGP, MGST2, MLANA, MLPH, MMP27, MMRN1, MPZ, MSANTD1, MSI1, MSX1, MSX2, MT3, MT4, MYH15, MYOM2, NELL1, NEU2, NFIL3, NFKBIZ, NINJ2, NKAIN3, NKX1-2, NOS1, NOTUM, NPM3, NPR2, NPTX1, NR0B2, NR1D1, NR1D2, NR4A1, NR4A2, NR4A3, NRG2, NSG2, NTM, NTRK2, NTS, NTSR1, OCA2, OGN, OPCML, OPN4, OPTC, OSR1, OSR2, OTX1, PADI1, PAH, PAK1, PAQR9, PAX1, PAX3, PCK1, PCNX2, PCSK4, PCSK6, PDE11A, PDLIM3, PDZRN4, PENK, PER2, PER3, PHEX, PHLDA3, PLAC8, PLAC9, PLP1, PLXDC1, PMEL, POMC, POU2F3, POU3F1, PPEF1, PPIC, PRAG1, PRLHR, PRRG4, PRTG, PRUNE2, PTCH2, PTGDS, PTHLH, PTPN22, PTPRT, QDPR, RAD21L1, RALGPS2, RASGRF1, RASGRF2, RASL12, RASSF10, RASSF9, RBM46, RBP3, RCAN1, RELN, RFESD, RFX2, RFX8, RGN, RHAG, RHOV, RND2, RRAD, RSPO1, RSPO2, RSPO4, RUNX1, RUNX2, RUNX3, SAPCD2, SCD, SCN11A, SCN4B, SCNN1A, SCRG1, SCUBE1, SCUBE2, SCUBE3, SDCBP2, SEMA3E, SEPTIN12, SFRP1, SFRP4, SFTPC, SFXN5, SHH, SIDT1, SIGIRR, SIX1, SLAMF8, SLC11A1, SLC12A1, SLC15A1, SLC16A12, SLC1A4, SLC24A5, SLC25A48, SLC26A4, SLC34A2, SLC35F2, SLC38A11, SLC38A3, SLC38A4, SLC39A10, SLC45A2, SLC46A2, SLC49A3, SLC4A4, SLC5A9, SLC6A12, SLC6A15, SLC6A17, SLC7A11, SLC7A5, SLC9A2, SMAGP, SMOC1, SMOX, SNCB, SNPH, SOX21, SPINK6, SPP1, SQLE, SRD5A2, SRL, SRMS, SRP19, ST3GAL4, STAB2, STAT4, STEAP4, STRA6, SUSD1, SYPL1, SYT8, TACSTD2, TAF1B, TAF4B, TBX21, TBX22, TBX4, TCF7, TDRP, TEKT5, TENT5C, TERT, TFAP2C, TFAP2E, TFCP2L1, TGM6, THEMIS, TLR7, TM4SF1, TMEM121, TMEM132B, TMEM154, TMPRSS9, TNFRSF13B, TNFRSF19, TNFRSF6B, TNFSF8, TNMD, TNR, TPM2, TPPP, TPPP3, TRHDE, TRIB1, TRIM67, TRPC3, TRPM5, TRPM6, TRPV4, TSC22D4, TSPAN1, TSPAN10, TTC24, TTR, TUBB3, TYR, TYRP1, UNC5B, UNC93A, USH1C, USP13, USP43, VANGL2, VIP, VRTN, VSNL1, VTN, VWC2L, WFIKKN2, WIPF3, WNT2B, WNT8A, XCL1, ZAP70, ZNF503, ZPLD1

Column: 41467_2024_48303_MOESM5_ESM.xlsx-DEGs_D3vsD5_q005_FC1_gene_name-gene_name; 41467_2024_48303_MOESM5_ESM.xlsx-DEGs_D3vsD4_q005_FC1_gene_name-gene_name
Genes (24): ACAN, ATP13A4, CALB2, COL26A1, DIO2, DNAH8, ENTPD3, HEPHL1, MMP27, MSH3, MYPN, NRN1, P2RX2, PCP4L1, PLIN4, PTCH2, ROPN1L, SCX, SPP1, TACSTD2, TCF7, TGM4, TRPV4, TTR

Column: 41467_2024_48303_MOESM8_ESM.xlsx-embryonic-gene_id
Genes (74): AFF1, ATF3, ATF4, BACH1, BCL6, BMAL1, CAMTA1, CARHSP1, CDIP1, CEBPA, CEBPB, CEBPD, CEBPG, CLOCK, CREBL2, EGR3, ELF1, EMX1, FOXB1, FOXO1, FOXO4, GATA2, GCM1, GLMP, HBP1, HIC1, HIVEP2, HOPX, ID1, IKZF2, JDP2, JUND, KLF10, KLF15, LHX8, LHX9, MAFF, MAFK, MAX, MEF2D, MSC, MTF1, MXD4, MXI1, NCOR2, NFE2L1, NFE2L2, NR1D2, NR2F6, NR4A1, NR4A2, NR4A3, PIAS1, PPARA, PPARG, RARA, REL, SP1, SP2, STAT1, STAT6, TBX1, TEF, TFB1M, THRA, YBX3, ZBTB21, ZBTB32, ZBTB7A, ZFP36L2, ZFP92, ZHX2, ZNF276, ZNF706

Column: 41467_2024_48303_MOESM8_ESM.xlsx-juvenile-gene_id
Genes (133): AEBP2, AFF4, ALX4, ARID2, ARID4A, ARID4B, BATF3, BCLAF1, BHLHE41, BNC1, CAPN15, CASZ1, CDC5L, CPEB1, CSDE1, CSRNP2, CTCF, DNAJC2, E2F3, E2F7, EGR4, ETV4, FOXJ1, FUBP3, GATA6, GLI1, GLI2, GLIS1, GTF2IRD1, HES5, HEY2, HIF1A, HMG20A, HMGA1, HMGA2, HMGB1, HMGB2, HMGB3, HOXA10, HOXA11, HOXA9, HOXB3, HOXC11, HOXD11, IKZF1, IRF4, JARID2, KIAA1549, LEF1, LIN28B, LITAF, LYAR, MAFB, MBD3, MLLT10, MTA1, MTA3, MYCN, MYEF2, MYNN, NCOR1, NFRKB, NFX1, NFXL1, NFYA, NKRF, NKX6-1, NR3C2, NRF1, ONECUT1, PATZ1, PAXBP1, PBRM1, PBX4, PHB1, PHTF1, PLAGL2, PMS1, PURG, RCOR1, RCOR3, RUNX2, RUNX3, RXRA, SCRT2, SETDB2, SFPQ, SIX1, SMARCA5, SMARCC1, SMARCE1, SOX13, SOX14, SOX18, SOX4, SP3, SP4, SSRP1, TADA2A, TBX20, TBX4, TFAP4, TFCP2, TFDP2, TGIF1, THAP12, TRERF1, TRPS1, TSC22D1, TSHZ2, UBP1, USF1, WDHD1, YEATS4, YY2, ZBTB11, ZBTB14, ZBTB26, ZBTB49, ZBTB6, ZGPAT, ZIC1, ZIC3, ZNF148, ZNF236, ZNF326, ZNF407, ZNF410, ZNF512, ZNF609, ZNF644, ZNF654, ZNF740

Column: 41467_2024_48303_MOESM9_ESM.xlsx-Sheet1-TF_gene_ID
Genes (631): ADNP, ADNP2, AEBP2, AFF1, AFF2, AFF4, AHCTF1, AHRR, ALX4, AR, ARID1B, ARID2, ARID3A, ARID3B, ARID4A, ARID4B, ARID5A, ARID5B, ARNT, ARNT2, ASCL4, ATF2, ATF3, ATF4, ATMIN, ATOH8, BACH1, BARX2, BATF3, BAZ2A, BAZ2B, BCL11A, BCL11B, BCL6, BCLAF1, BHLHE40, BHLHE41, BLZF1, BMAL1, BMAL2, BNC1, CAMTA1, CAPN15, CARF, CARHSP1, CASZ1, CBFB, CDC5L, CDIP1, CEBPA, CEBPB, CEBPD, CEBPG, CEBPZ, CENPS, CENPT, CLOCK, CNBP, CPEB1, CREB1, CREB3L1, CREB3L2, CREB5, CREBL2, CREBRF, CREBZF, CREM, CSDE1, CSRNP1, CSRNP2, CSRNP3, CTCF, CUX2, DACH1, DACH2, DEAF1, DLX2, DLX3, DLX4, DLX5, DMBX1, DMTF1, DNAJC1, DNAJC2, E2F1, E2F3, E2F4, E2F5, E2F6, E2F7, E2F8, E4F1, EBF1, EBF2, EBF3, EGR1, EGR3, EGR4, EHF, ELF1, ELF2, ELF3, ELF5, ELK3, EMX2, EN1, EOMES, EPAS1, ERG, ESR1, ESRRB, ESRRG, ETS1, ETS2, ETV1, ETV4, ETV5, ETV6, FLI1, FOS, FOSL2, FOXI3, FOXJ1, FOXK2, FOXM1, FOXN1, FOXN2, FOXN3, FOXO1, FOXO3, FOXO4, FOXO6, FOXP1, FOXP2, FOXP4, FOXS1, FUBP3, GABPA, GABPB1, GATA2, GATA3, GATA6, GATAD1, GATAD2A, GCM1, GLI1, GLI2, GLI3, GLIS1, GLIS2, GLMP, GMEB1, GMEB2, GPBP1L1, GRHL1, GRHL2, GRHL3, GSC, GTF2I, GTF2IRD1, GTF3A, GZF1, HAND2, HBP1, HDX, HES4, HES5, HESX1, HEY2, HEYL, HHEX, HIC1, HIC2, HIF1A, HINFP, HIVEP1, HIVEP2, HIVEP3, HLF, HLX, HMBOX1, HMG20A, HMG20B, HMGA1, HMGA2, HMGB1, HMGB2, HMGB3, HMGXB3, HMX1, HOPX, HOXA1, HOXA10, HOXA11, HOXA2, HOXA3, HOXA4, HOXA5, HOXA6, HOXA7, HOXA9, HOXB2, HOXB3, HOXB4, HOXB5, HOXB7, HOXB8, HOXB9, HOXC10, HOXC11, HOXC9, HOXD10, HOXD11, HOXD3, HOXD4, HOXD8, HOXD9, HSF2, HSF5, ID1, ID2, ID3, ID4, IKZF1, IKZF2, IKZF4, IKZF5, IRF1, IRF2, IRF4, IRF5, IRF6, IRF7, IRF8, IRF9, IRX1, IRX2, IRX3, IRX4, IRX6, JARID2, JAZF1, JDP2, JUN, JUND, KIAA1549, KLF10, KLF11, KLF12, KLF13, KLF15, KLF2, KLF3, KLF6, KLF7, L3MBTL1, LBX2, LCORL, LEF1, LHX6, LHX8, LHX9, LIN28B, LITAF, LMX1A, LMX1B, LRRFIP2, LYAR, MAF, MAF1, MAFB, MAFF, MAFG, MAFK, MAX, MBD3, MECOM, MEF2A, MEF2D, MEIS1, MEIS2, MEOX1, MEOX2, MIDEAS, MIER1, MITF, MKX, MLLT10, MLX, MLXIP, MNT, MSC, MSX1, MSX2, MTA1, MTA3, MTF1, MXD1, MXD4, MXI1, MYB, MYBL1, MYBL2, MYC, MYCL, MYCN, MYEF2, MYNN, MYOD1, MYSM1, NCOA1, NCOA3, NCOR1, NCOR2, NFAT5, NFATC1, NFATC2, NFATC3, NFE2L1, NFE2L2, NFIA, NFIC, NFIX, NFKB1, NFKB2, NFRKB, NFX1, NFXL1, NFYA, NFYB, NFYC, NKRF, NKX6-1, NOTO, NPAS2, NPAS3, NR0B1, NR1D2, NR1H3, NR2C1, NR2C2, NR2F2, NR2F6, NR3C1, NR3C2, NR4A1, NR4A2, NR4A3, NR5A2, NR6A1, NRF1, ONECUT1, OSR1, OSR2, OTX1, PATZ1, PAWR, PAX1, PAX3, PAX7, PAXBP1, PBRM1, PBX1, PBX3, PBX4, PHB1, PHTF1, PIAS1, PIAS4, PITX1, PITX2, PKNOX1, PKNOX2, PLAG1, PLAGL1, PLAGL2, PLEK, PMS1, POU2F1, POU6F1, POU6F2, PPARA, PPARD, PPARG, PRDM15, PRDM2, PRDM4, PRDM5, PREB, PROX1, PRRX1, PRRX2, PURA, PURG, RAD54L, RARA, RARB, RBPJ, RCOR1, RCOR3, REL, RFX2, RFX5, RFXANK, RLF, RORA, RREB1, RUNX1, RUNX2, RUNX3, RXRA, RXRG, SALL4, SATB1, SATB2, SCRT2, SCX, SETDB1, SETDB2, SFPQ, SHOX, SIM1, SIX1, SIX2, SLC2A4RG, SMAD1, SMAD3, SMAD5, SMAD6, SMAD9, SMARCA1, SMARCA5, SMARCC1, SMARCC2, SMARCE1, SNAI1, SNAPC4, SOX10, SOX12, SOX13, SOX14, SOX17, SOX18, SOX21, SOX4, SOX5, SOX6, SOX8, SOX9, SP1, SP2, SP3, SP4, SP5, SPI1, SREBF1, SREBF2, SRF, SSRP1, STAT1, STAT3, STAT4, STAT6, TADA2A, TAL1, TBX1, TBX15, TBX18, TBX2, TBX20, TBX3, TBX4, TCF12, TCF15, TCF21, TCF25, TCF3, TCF7, TCF7L2, TCFL5, TEAD1, TEAD3, TEAD4, TEF, TERF1, TERF2, TET2, TF, TFAM, TFAP2A, TFAP2B, TFAP2C, TFAP2E, TFAP4, TFB1M, TFCP2, TFCP2L1, TFDP2, TFEB, TGIF1, TGIF2, THAP12, THAP4, THAP5, THRA, THRB, THYN1, TMF1, TOX3, TP63, TP73, TRERF1, TRPS1, TSC22D1, TSC22D2, TSHZ1, TSHZ2, TSHZ3, TUB, TULP4, TWIST1, TWIST2, UBP1, USF1, USF3, VDR, VEZF1, VSX1, WDHD1, XBP1, YBX1, YBX3, YEATS4, YY2, ZBED4, ZBTB11, ZBTB14, ZBTB17, ZBTB18, ZBTB2, ZBTB20, ZBTB21, ZBTB24, ZBTB25, ZBTB26, ZBTB32, ZBTB33, ZBTB34, ZBTB37, ZBTB38, ZBTB39, ZBTB43, ZBTB44, ZBTB45, ZBTB46, ZBTB47, ZBTB48, ZBTB49, ZBTB6, ZBTB7A, ZBTB8A, ZEB1, ZEB2, ZFAT, ZFHX3, ZFHX4, ZFP36L1, ZFP36L2, ZFP64, ZFP92, ZFPM1, ZGPAT, ZHX2, ZHX3, ZIC1, ZIC2, ZIC3, ZIC4, ZMAT3, ZMIZ1, ZNF142, ZNF143, ZNF148, ZNF236, ZNF276, ZNF277, ZNF292, ZNF302, ZNF318, ZNF319, ZNF326, ZNF335, ZNF341, ZNF362, ZNF384, ZNF395, ZNF407, ZNF410, ZNF414, ZNF423, ZNF438, ZNF512, ZNF512B, ZNF516, ZNF518A, ZNF518B, ZNF521, ZNF536, ZNF592, ZNF609, ZNF618, ZNF622, ZNF639, ZNF644, ZNF652, ZNF654, ZNF687, ZNF692, ZNF704, ZNF706, ZNF710, ZNF711, ZNF740, ZNF750, ZNF76, ZNF770, ZNF800, ZNF821, ZNF827, ZNFX1, ZXDC

Column: 41467_2024_48303_MOESM12_ESM.xlsx-Figure_4a-gene_id
Genes (18): BMP4, CTNNB1, LEF1, WNT10A, WNT11, WNT16, WNT2, WNT2B, WNT3, WNT3A, WNT4, WNT5A, WNT5B, WNT6, WNT7A, WNT7B, WNT9A, WNT9B
